Paper: PMC12749691
Gene lists read by software from the paper's tables and supplementary files (Rummagene). Names were converted to human gene symbols, whatever the organism studied; row order is not kept.

Column: 41598_2025_31764_MOESM1_ESM.pdf-2-Unnamed_0
Genes (11): PURA, RAG1, PFN1, AGO1, SHANK3, AFF4, UNC5A, SLC12A2, BCL11A, ARRDC3, CPEB4

Column: 41598_2025_31764_MOESM1_ESM.pdf-3-SLCO3A1
Genes (21): SLK, SYNGAP1, QRICH1, ROCK2, HECTD1, CSMD3, AP1G1, PALM2AKAP2, MAP4K3, SOX5, APP, ESS2, FOXP1, YPEL5, RGMA, ATP2B2, LIN7C, BIRC6, SNAP91, SLC17A6, TNRC6B

Column: 41598_2025_31764_MOESM1_ESM.pdf-4-ARID4B
Genes (19): FAM13C, DMD, GLRA2, TENT5A, FGF7, C6orf62, DCUN1D3, ATP2A2, ABHD17B, FNDC3B, CAMK2N1, EGR3, CRIM1, EIF4G3, CYP26B1, BACH2, BSN, DDX19B, CUL3

Column: 41598_2025_31764_MOESM1_ESM.pdf-5-GPRIN3
Genes (20): ADGRL2, MECOM, MED12, PCSK2, MAML1, PATJ, MAFG, METTL15, RAB14, PTEN, PAX6, PBRM1, LRP3, LRP6, NRF1, LPP, MMP16, PITPNB, KCNJ13, PTPN9

Column: 41598_2025_31764_MOESM1_ESM.pdf-6-RC3H1
Genes (19): SNX27, RNF103, UBE2B, RNF138, RGS7BP, TEAD1, TRIM3, SOX11, TM2D2, ZC3H12B, SEC23IP, SHANK2, ZFX, ST18, SPTLC3, XKR6, SLC44A1, TFAP2B, ZC3H7B
